Source: Rummagene, which extracts columns of genes from supplementary tables. Genes are given as human symbols even where the study used another organism, and not in the table's order.

Genes (124): ACTBL2, ADAMTS18, AKNA, ALDOC, AMPD3, ANKRD1, ANXA1, APLN, ARC, ARHGEF2, ASNS, ASS1, ATF3, BEST1, BNIP3, CALHM2, CARD9, CCN1, CCN2, CDK15, CEBPG, CHAC1, CIMAP1B, CNN1, COL12A1, CPA4, CRYAB, CSRNP1, CTH, CXCL6, DDIT3, DDR2, DMGDH, DOK3, DUSP1, DUSP8, EGLN3, ELSPBP1, EMILIN2, ERC2, EXTL1, FBLL1, FGF21, FLRT3, FSTL3, FUT1, GAB2, GDAP1L1, GNG2, GPR12, HILPDA, HMGN3, HSPA1A, HSPA1B, HSPA2, HSPB8, HTR1B, HUS1B, IDH1, IDI1, IFIT1, IL12A, IL6R, INHBA, INHBE, INSIG1, JAKMIP3, JDP2, KDM7A, KLHDC7B, KRT75, LDHA, LDLR, LGR6, LRRN3, MAP2K6, MAT2A, MMP10, MRO, MSC, MT1F, MTHFD2, NCALD, NIBAN1, NOTUM, NUPR1, OSGIN1, PCK2, PFKFB4, PGK1, PHF24, POLG, PPFIA4, PPP1R15A, PPP1R3G, PTP4A3, RAI2, RAPGEF3, RFX3, RHOB, RP1L1, S100P, SCARA5, SERTM1, SH2D3C, SHC2, SHISA7, SLC38A4, SLC6A9, SLCO2A1, SOHLH2, SRSF2, STC1, TBX19, TFRC, TMEM225B, TMT1B, TNFRSF12A, TRIB3, TRIM29, TSC22D3, XBP1, YPEL2, ZNF385C
Column: FEBS-292-2359-s001.xlsx-Uninduced_vs_D1135A-ensembl_gene_id; FEBS-292-2359-s001.xlsx-Uninduced_vs_D1135A-gene_name

Genes (52): ACTBL2, ADAMTS18, AKNA, ALDOC, ANKRD1, ASNS, ASS1, BEST1, BNIP3, CEBPG, CHAC1, COL23A1, CPA4, CRYAB, CYP1A1, DDIT3, DDR2, FBLL1, FGF21, FUT1, GDAP1L1, GDF15, GLIS1, IL6R, INHBE, JDP2, KLHDC7B, KRT75, NUPR1, OPRD1, PCK2, PFKFB4, PHF24, POLG, PPFIA4, PPP1R15A, RAPGEF3, RHOB, SCARA5, SLC6A9, SLC7A11, SLC7A3, SLCO2A1, STC1, SYTL1, TMEM225B, TNFRSF12A, TNFRSF9, TRIB3, TSC22D3, ULBP1, XKR5
Column: FEBS-292-2359-s001.xlsx-Uninduced_vs_D1135A_A76-ensembl_gene_id; FEBS-292-2359-s001.xlsx-Uninduced_vs_D1135A_A76-gene_name

Genes (41): ALDH1L1, ARHGEF2, ATF3, C2orf81, CCN1, CDK15, CFAP74, CSRNP1, DHRS9, DUSP10, EMILIN1, ERC2, EXTL1, FMO4, FOXD4L1, G0S2, GHRL, GLIS1, GPR35, HCRTR1, IDH1, IL6R, IMPDH2, JUN, LGR6, MAT2A, MTHFD2, MYCN, PFKFB4, PROM2, PTH1R, RGS4, RXRG, S100A1, SLC9A2, SMIM39, TBX19, TMOD4, TNFRSF9, ZC3H6, ZMYND10
Column: FEBS-292-2359-s003.xlsx-Uninduced_vs_Uninduced_A76-gene_name; FEBS-292-2359-s003.xlsx-Uninduced_vs_D1135A-gene_name; FEBS-292-2359-s003.xlsx-Uninduced_vs_D1135A_A76-gene_name; FEBS-292-2359-s003.xlsx-D1135A_vs_D1135A_A76-gene_name

Paper: PMC12062783
